Paper: PMC10558314
Gene lists read by software from the paper's tables and supplementary files (Rummagene). Names were converted to human gene symbols, whatever the organism studied; row order is not kept.

Column: main.nxml--Gene_symbol
Caption: orbital adipose tissue samples led to the identification of 12 hub genes (listed in **Table 2**)  Differentially expressed genes of orbital adipose tissue samplesIRX1HOXB2S100BKCNA4FABP4PPARγPOMCGNG3CXCR4TLR4CSF1RLPAR3
Genes (9): ANXA2, AOC3, CAV1, CAVIN1, KIF1A, LCN1, POTEF, REXO1, XYLB

Column: main.nxml--Gene_Symbol
Genes (11): CSF1R, CXCR4, FABP4, GNG3, HOXB2, IRX1, KCNA4, LPAR3, POMC, S100B, TLR4
